Source: Rummagene, which extracts columns of genes from supplementary tables. Genes are given as human symbols even where the study used another organism, and not in the table's order.

Genes (5): KRT10, KRT9, KRT15, KRT14, KRT3
Column: 41467_2026_78551_MOESM1_ESM.xlsx-Supplementary_Fig_1a-Unnamed_2; 41467_2026_78551_MOESM1_ESM.xlsx-Supplementary_Fig_1c-Unnamed_3; 41467_2026_78551_MOESM1_ESM.xlsx-Supplementary_Fig_1d-Unnamed_2; 41467_2026_78551_MOESM1_ESM.xlsx-Supplementary_Fig_1f-Unnamed_3; 41467_2026_78551_MOESM1_ESM.xlsx-Supplementary_Fig_1g-Unnamed_2

Genes (6): KRT14, KRT10, KRT3, KRT15, KRT9, BAAT
Column: 41467_2026_78551_MOESM1_ESM.xlsx-Supplementary_Fig_1i-Unnamed_2

Paper: PMC13687020
